Paper: PMC4240170
Gene lists read by software from the paper's tables and supplementary files (Rummagene). Names were converted to human gene symbols, whatever the organism studied; row order is not kept.

Column: fgene-05-00411.nxml--Gene
Caption: Genomic Resources (de Magalhaes et al., 2009) and information from Genecards (Safran et al., 20**1**)  Senescence-associated gene expressionCOL3A1CTGFMNTSUV39H1TIMP3
Genes (5): TIMP3, MNT, SUV39H1, COL3A1, CCN2

Column: Table1.DOCX-0-Gene
Caption: Click here for additional data file
Genes (10): SAT2, SUV39H1, UBE2C, RPL13A, YWHAZ, FOXM1, E2F2, COL3A1, POT1, HPRT1

Column: Table4.XLSX-P10_0_-_0_5_Gy-Gene_Expression
Caption: Click here for additional data file
Genes (10): SCO2, ABTB3, RPL37, LRPPRC, ILRUN, PTPRG, RAD50, AXL, DCAF12L1, ZKSCAN5

Column: Table4.XLSX-P10_0_-_0_5_Gy-Unnamed_18
Caption: Click here for additional data file
Genes (6): AXL, LRPPRC, SCO2, RAD50, PTPRG, DCAF12L1

Column: Table4.XLSX-P10_0_-_5_Gy-Gene_Expression
Caption: Click here for additional data file
Genes (30): GLS, HDAC6, H4C3, PLAT, SLCO2B1, HIRIP3, FANCG, SGIP1, NEK2, IFIT2, SUV39H1, PSG5, SOX11, CBX5, EXOSC2, DLGAP5, RPL39L, MCM6, SAPCD2, CKAP2L, PLK1, SUSD1, RDH10, NID2, TSPOAP1, APP, GINS2, TMEFF2, TMSB15A, CEP152

Column: Table4.XLSX-P10_0_-_5_Gy-Unnamed_5
Caption: Click here for additional data file
Genes (25): EXOSC2, PSG5, DLGAP5, SGIP1, PLK1, PLAT, SOX11, HIRIP3, IFIT2, NEK2, MCM6, FANCG, RDH10, H4C3, GLS, CKAP2L, CEP152, APP, SUV39H1, CBX5, TMSB15A, GINS2, RPL39L, NID2, TMEFF2

Column: Table4.XLSX-P10_0_-_5_Gy-Unnamed_9
Caption: Click here for additional data file
Genes (17): FANCG, NEK2, IFIT2, PSG5, PLAT, DLG1, RPL39L, GINS2, PLK1, CBX5, APP, SUV39H1, TMSB15A, TMEFF2, MCM6, H4C3, EXOSC2

Column: Table4.XLSX-P15_0_-_0_5_Gy-Gene_Expression
Caption: Click here for additional data file
Genes (9): DNAAF1, TYK2, DHX8, SUSD1, KARS1, GSTM1, PTRH2, TTLL1, OAZ2

Column: Table4.XLSX-P15_0_-_0_5_Gy-Unnamed_18
Caption: Click here for additional data file
Genes (6): PTRH2, PNPLA3, KARS1, TYK2, DHX8, TTLL1

Column: Table4.XLSX-P15_0_-_5_Gy-Gene_Expression
Caption: Click here for additional data file
Genes (83): SPC24, PRR11, PIMREG, GPKOW, CDCA3, DUSP1, NIBAN1, APOBEC3B, TYK2, FCRLB, UBALD2, PRIM1, NR2F6, KIF11, CYP26A1, FEN1, HNRNPC, INSIG1, CBX5, UBE2T, PRDM8, CUTC, LRR1, SHPK, HDGFL3, MCUB, HCFC1R1, TIPE1, GABARAP, TMEM14B, TMEFF2, MTMR6, PPIC, CKAP2L, PPIH, CCNB2, C1orf198, PRIMA1, FJX1, TNC, HJURP, HMGB1, GGH, IFIT2, SFPQ, HMGB2, CENPU, CCNB1, CDC25B, RECK, TMSB15A, UHRF1, IFIT1, GINS2, NSMCE4A, RPL39L, CATSPERG, RNASEH2B, CKS1B, TIMELESS, DUSP12, PCNA, TUBB2B, PRICKLE2, ITGB3BP, NEURL1B, MCM6, GABARAPL1, TTK, GSTM1, CCN2, SUV39H1, YEATS4, SAT2, CMSS1, MAD2L2, CENPN, NPAS1, SOX11, PTTG1, TENT5A, MRPL1, CXCL8

Column: Table4.XLSX-P15_0_-_5_Gy-Unnamed_7
Caption: Click here for additional data file
Genes (73): PRIM1, NPAS1, GGH, MTMR6, MCUB, UHRF1, PPIC, RNASEH2B, NEURL1B, FEN1, CCNB1, HMGB1, DUSP12, TMEFF2, CBX5, TNC, IFIT1, RECK, YEATS4, TIPE1, TENT5A, SUV39H1, PCNA, CCN2, MRPL1, MCM6, CXCL8, CENPU, HMGB2, CENPN, CKS1B, NSMCE4A, CUTC, PIMREG, ITGB3BP, HJURP, RPL39L, SOX11, SHPK, CKAP2L, GABARAP, CDCA3, TMSB15A, INSIG1, LRR1, CDC25B, HNRNPC, CCNB2, IFIT2, DUSP1, SPC24, UBE2T, GINS2, TIMELESS, PRR11, PPIH, FJX1, TTK, PTTG1, UBALD2, PRICKLE2, TMEM14B, GABARAPL1, HDGFL3, APOBEC3B, GPKOW, SFPQ, PRDM8, TUBB2B, MAD2L2, FCRLB, KIF11, NR2F6

Column: Table4.XLSX-P15_0_-_5_Gy-Unnamed_9
Caption: Click here for additional data file
Genes (45): TMSB15A, CKS1B, MRPL1, CBX5, NIBAN1, TNC, RPL39L, MAD2L2, ITGB3BP, GABARAPL1, TENT5A, UHRF1, GINS2, IFIT1, SFPQ, CCNB2, TTK, CCNB1, FCRL2, IFIT2, HJURP, SHPK, GPKOW, PRDM8, CCN2, TMEFF2, MCM6, NR2F6, GABARAP, FEN1, RNASEH2B, SPC24, SUV39H1, DUSP12, RECK, NSMCE4A, DUSP1, HMGB2, KIF11, YEATS4, UBE2T, NPY4R, CDCA3, NPAS1, CENPU

Column: Table4.XLSX-P24_0_-_5_Gy-Gene_Expression
Caption: Click here for additional data file
Genes (59): EIF4EBP2, FOXN3, MNT, MRPL12, HERPUD1, YEATS4, MORF4L2, RAD23B, TCF3, BLCAP, ASH2L, ECI1, PRC1, SUSD1, KIF11, TGFBRAP1, TOP2A, CENPE, CCDC59, RPL34, COPZ2, C1orf54, RPS4X, FBXO5, HDGFL3, ING2, MYCBP2, YAP1, BUB1, PRDX3, KIRREL1, ZFHX3, HS3ST3A1, KANK2, MARCHF6, CDH4, CPA4, LTV1, HNRNPK, C18orf21, TACC3, CCDC167, PIP4P2, HDAC11, ANLN, H4C8, LSM3, TYMS, TNFRSF10D, TRAPPC2L, SLC33A2, SMC4, MCUB, PDXDC1, AARS2, TVP23B, SOX11, TTC1, TMEM150A

Column: Table4.XLSX-P24_0_-_5_Gy-Unnamed_7
Caption: Click here for additional data file
Genes (53): TNFRSF10D, AARS2, MCUB, TMEM150A, CDH4, MORF4L2, SMC4, KANK2, YEATS4, ING2, MRPL12, MYCBP2, PDXDC1, TCF3, CCDC59, CPA4, HERPUD1, PRC1, EIF4EBP2, BUB1, YAP1, BLCAP, ECI1, FBXO5, TVP23B, KIF11, TOP2A, HDGFL3, RAD23B, TGFBRAP1, KIRREL1, PRDX3, TTC1, TYMS, SOX11, FOXN3, LSM3, ANLN, HNRNPK, ZFHX3, COPZ2, HS3ST3A1, RPS4X, H4C8, PIP4P2, TACC3, LTV1, MNT, TRAPPC2L, RPL34, ASH2L, CENPE, SLC33A2
